Gene lists read by software from the paper's tables and supplementary files (Rummagene). Names were converted to human gene symbols, whatever the organism studied; row order is not kept.

Genes (133): ABCA12 ABCA13 ADAMTS12 ADGRB3 ADGRG4 AHNAK AKAP9 ANK3 APC APOB ARID1A ASPM ASXL3 ATM ATRX BIRC6 BLTP1 BRAF CACNA1C CACNA1E CDH10 CDH9 CDKN2A CNTNAP2 CNTNAP5 COL11A1 COL12A1 COL6A3 CSMD2 CUBN DCC DCHS2 DMD DNAH10 DNAH11 DNAH2 DNAH3 DNAH7 DNAH8 DNAH9 DSCAM ERBB4 ERICH3 EYS FAM135B FAT2 FAT3 FBN2 FBXW7 FCGBP FLG2 FRAS1 FREM2 GRIN2A HERC2 HMCN1 HRNR HYDIN IDH1 KRAS LAMA1 LAMA2 LRP1 LRRC7 LRRK2 LRTM3 MGAM MROH2B MUC17 MXRA5 MYCBP2 MYH1 MYH2 MYH4 MYH8 MYO18B NALCN NAV3 NBEA NPAP1 NRXN1 PAPPA2 PCDH11X PCDH15 PDZD2 PEG3 PIK3CA PKHD1 PKHD1L1 PLEC PLXNA4 PREX2 PRKDC PRUNE2 PTEN PTPRD PTPRT PXDNL RELN RIMS2 RNF213 RP1 RP1L1 RYR2 RYR3 SACS SCN1A SDK1 SETD1B SI SOX11 SPHKAP SYNE2 TAF1L TENM1 TENM3 TG THSD7B TNR TNXB TPTE TRRAP UBR4 UNC13C UNC79 USH2A VCAN VPS13B WDFY3 XIRP2 ZFHX4 ZNF536 ZNF804A
Column: pone.0204912.s006.xlsx-Table_B_Genes_of_Interest-Gene
Caption: the gene, with 50% of samples having 12 or fewer reads (Table A in **S1 Tables**)  Supplemental Tables A-I Table A. STAD CCDC168 CoverageTable B. Genes of InterestTable C. Capture Kit by CohortTable D. Capture Kit Frequency by CohortTable E. SeqCap EZ HGSC VCRome Undercovered Genes and ExonsTable F. xGen Exome Research Panel Undercovered Genes and ExonsTable G. Custom V2 Exome Bait Undercovered Genes and ExonsTable H. Undercovered Cancer Genes and ExonsTable I. STAD MSI Loci.(XLSX)  Click here for additional data file

Genes (1992): AARD ABHD17A ACAN ACHE ACKR4 ACTB ACTBL2 ACTG1 ACTL7B ACTL8 ACTL9 ACTR3C ADAM21 ADAM29 ADAMTS7 ADAT3 ADNP ADRA2A ADRA2B ADRA2C ADRB2 AGAP4 AGAP5 AGAP6 AGAP9 AGTR1 AHDC1 AHNAK AHNAK2 AJM1 AJUBA AKAP12 ALG1 ALG1L2 AMER1 AMER3 AMY1A AMY1B AMY1C AMY2A AMY2B ANG ANHX ANKDD1B ANKHD1-EIF4EBP3 ANKRD20A1 ANKRD30BL ANKRD31 ANKRD34A ANKRD34B ANKRD36 ANKRD36B ANKRD36C ANKRD42 ANKRD62 ANKRD9 ANTXRL AOC2 AP5B1 APC APC2 APELA APLNR APOBR APOC2 APOLD1 ARF6 ARGFX ARHGEF35 ARHGEF38 ARL14 ARL17A ARL4A ARL4D ARL6IP4 ARLN ARMCX1 ARMCX3 ARMCX4 ARMCX5 ASB14 ASCL3 ASPNAT ASPRV1 ASXL3 ATOH1 ATP5IF1 ATP5MF-PTCD1 ATP5MGL ATP6V1E2 ATXN1 ATXN7L3B B3GALT4 B3GNT7 BAG5 BBIP1 BBS10 BBS12 BCL10 BDKRB2 BEAN1 BHLHE22 BHLHE41 BLOC1S4 BMP10 BMP4 BMS1 BNIP3 BOD1L2 BRD2 BTBD18 BTBD6 C10orf62 C10orf71 C11orf86 C11orf87 C11orf91 C15orf62 C16orf46 C16orf89 C16orf95 C17orf100 C18orf63 C19orf33 C19orf84 C1QC C1R C1orf116 C1orf122 C1orf167 C22orf15 C2CD4A C2orf81 C3AR1 C3orf49 C4orf50 C5AR1 C5orf24 C5orf63 C6orf120 C6orf132 C6orf163 C6orf47 C8orf34 C8orf48 C8orf82 C8orf88 C8orf89 CALHM4 CAPNS2 CAPZA3 CARD16 CARNS1 CASP12 CASP7 CATSPERQ CBX6 CCDC110 CCDC116 CCDC160 CCDC175 CCDC177 CCDC184 CCDC70 CCDC8 CCDC87 CCDC89 CCNJL CCR10 CCR4 CCR5 CCR6 CCR7 CCR8 CCRL2 CCT8L2 CD209 CD248 CD7 CD93 CDC42 CDC42EP2 CDC50B CDK11B CDK5R2 CDSN CDY2A CEACAM18 CEBPG CENPB CEP19 CERS1 CETN1 CFAP119 CFAP221 CFAP54 CFAP74 CFAP97 CFAP99 CFB CFHR4 CFL2 CGB1 CGB2 CGB5 CGB7 CGB8 CHADL CHEK2 CHML CHRM2 CHRM5 CHRNB4 CHST14 CHST2 CHST3 CHST4 CHST6 CHSY1 CILP CIMIP7 CIROZ CIRSR CITED4 CLDN22 CLDN24 CLDN25 CLDN5 CLEC14A CLEC17A CLEC4M CMKLR2 CNKSR3 CNR1 CNTNAP3B COL8A2 COPG2 CPEB2 CPXCR1 CRACR2B CREBZF CRLF2 CRNN CRP CRYBG2 CRYBG3 CSNK1A1L CSNK2A3 CSTF2T CT45A1 CT45A10 CT45A3 CT45A9 CT47A6 CT47B1 CTAGE1 CTAGE15 CTAGE4 CTAGE6 CTAGE8 CTAGE9 CXCR2 CXCR4 CXCR6 CXXC4 CYCS CYP2D7 CYP8B1 CYSLTR2 DAZ2 DAZ3 DAZL DCAF12L1 DCAF4L1 DCAF8L1 DDIAS DDIT3 DDX53 DEFB108B DEFB126 DEFB129 DHRS12 DIO3 DIRAS1 DLX4 DMAC1 DMBT1 DNAAF19 DNAH12 DNAJB7 DNAJC14 DNAJC28 DOC2B DOLK DPF3 DPH2 DRD1 DSEL DSPP DTHD1 DUSP14 DYNLT1 DYRK3 ECSCR EEF1A1 EEF1AKMT2 EEF1B2 EEF2KMT EFCAB10 EGR1 EGR4 EHBP1L1 EIF2S3B EIF5AL1 ELOA2 EMC6 EN1 ENC1 ENO4 EOMES EPM2AIP1 EPPK1 ERAS ERCC5 ERICH4 ERV3-1 ERVFRD-1 ERVK3-1 ERVMER34-1 ERVV-1 ERVV-2 ERVW-1 ESX1 ETFRF1 EVI2A EXOC8 EXTL2 EZHIP F8A1 FABP5 FAHD1 FAM110A FAM110B FAM110C FAM111A FAM111B FAM120AOS FAM124A FAM131A FAM133A FAM174B FAM180B FAM181B FAM186A FAM193B FAM20C FAM217B FAM220A FAM222A FAM229A FAM25A FAM25C FAM25G FAM43A FAM47A FAM47B FAM47C FAM47E FAM50B FAM86B1 FAM86B2 FAM90A1 FAM9A FANCF FASTKD5 FBLL1 FBXO30 FBXO43 FBXO46 FDXACB1 FEM1A FEM1B FEN1 FERD3L FFAR3 FGF16 FGF2 FGF7 FGFBP2 FILIP1L FIZ1 FJX1 FKBP1C FLG FLG2 FLRT1 FLRT2 FMOD FNDC11 FNDC5 FOXA1 FOXA3 FOXB2 FOXC1 FOXC2 FOXD1 FOXD2 FOXD3 FOXD4 FOXD4L1 FOXD4L3 FOXD4L4 FOXD4L5 FOXD4L6 FOXE1 FOXE3 FOXF1 FOXF2 FOXG1 FOXL2 FOXS1 FRAT2 FREM3 FSCB FSCN2 FSIP2 FTH1 FUT2 FUT4 FUT5 FUT7 FZD7 FZD8 GAGE1 GAGE10 GAGE12G GAGE12H GAGE12J GAGE13 GAGE2A GAGE2E GALNT4 GAPDH GBX2 GCC2 GCGR GCNT1 GCNT4 GDF6 GDF9 GDPGP1 GFY GGN GGPS1 GGT1 GGT6 GGTLC1 GGTLC2 GHSR GIMAP1-GIMAP5 GIMAP2 GIMAP5 GJB2 GJB4 GJB5 GJC2 GJC3 GJD2 GJD3 GJD4 GK2 GLIPR1L2 GLT1D1 GLUD2 GNAZ GOLGA4 GOLGA6A GOLGA6B GOLGA6C GOLGA6D GOLGA6L10 GOLGA6L2 GOLGA6L22 GOLGA6L4 GOLGA6L6 GOLGA6L9 GOLGA8F GOLGA8G GOLGA8J GOLGA8K GOLGA8M GOLGA8N GOLGA8O GOLGA8Q GOLGA8R GOLGA8S GOLGA8T GP1BA GP5 GP6 GPR12 GPR15 GPR151 GPR160 GPR183 GPR19 GPR27 GPR3 GPR37 GPR61 GPR62 GPR82 GPR84 GPR87 GPR88 GPRASP1 GPRASP2 GPRC5A GPRC5B GRIFIN GRK1 GRM3 GSPT2 GSX2 GTF2A1L GTPBP6 H2AC11 H2AC12 H2AC13 H2AC14 H2AC16 H2AC20 H2AC7 H2BC11 H2BC12 H2BC13 H2BC15 H2BC17 H2BC18 H2BC21 H2BC26 H2BC5 H3-3A H4C6 HASPIN HBG1 HBG2 HCAR3 HDGFL1 HEXIM1 HIC1 HIC2 HIGD2B HIRIP3 HIVEP2 HLA-A HLA-F HMCN2 HMGB1 HMGB3 HMGB4 HMGN2 HMX1 HNRNPA1 HNRNPA1L2 HNRNPA3 HNRNPCL1 HNRNPCL2 HOXA11 HOXA2 HOXB1 HOXC8 HPR HRC HRCT1 HRH1 HRNR HS6ST3 HSF5 HSPA1A HSPA1B HSPA6 HSPA8 HSPD1 HSPE1 HTR1D HTR1F ICAM4 IFIT3 IFNA1 IFNA10 IFNA14 IFNA16 IFNA17 IFNA21 IFNA4 IFNA5 IFNA6 IFNA7 IFNA8 IFNK IGFALS IGFN1 IGIP IL15RA INMT INSM2 IRF2BP1 IRF2BP2 IRF2BPL IRGC IRGM IRS2 IRS4 IRX3 IVL IZUMO3 JCAD JMJD8 KBTBD13 KBTBD2 KBTBD4 KBTBD7 KCNA1 KCNA10 KCNA2 KCNA3 KCNA4 KCNA5 KCNA6 KCNB1 KCNE4 KCNF1 KCNJ1 KCNJ12 KCNJ2 KCNJ4 KCNS2 KCTD11 KCTD21 KDM4D KDM4E KHDC1L KIAA1586 KIF2B KIR2DL1 KIR2DL3 KIR2DL4 KIR2DS4 KIR3DL1 KIR3DL2 KIR3DL3 KLF14 KLF16 KLHDC7A KLHDC7B KLHL11 KLHL26 KLHL29 KLHL33 KLHL34 KLHL38 KLLN KLRF2 KPRP KRABD1 KRT10 KRT14 KRT16 KRT18 KRT8 KRTAP1-1 KRTAP1-3 KRTAP1-5 KRTAP10-1 KRTAP10-10 KRTAP10-11 KRTAP10-12 KRTAP10-2 KRTAP10-3 KRTAP10-4 KRTAP10-5 KRTAP10-6 KRTAP10-7 KRTAP10-9 KRTAP2-1 KRTAP2-2 KRTAP2-3 KRTAP2-4 KRTAP26-1 KRTAP4-11 KRTAP4-12 KRTAP4-2 KRTAP4-4 KRTAP4-5 KRTAP4-6 KRTAP4-7 KRTAP4-8 KRTAP4-9 KRTAP5-1 KRTAP5-10 KRTAP5-11 KRTAP5-2 KRTAP5-3 KRTAP5-4 KRTAP5-5 KRTAP5-6 KRTAP5-7 KRTAP5-8 KRTAP9-1 KRTAP9-2 KRTAP9-3 KRTAP9-4 KRTAP9-8 KRTAP9-9 L1TD1 LACTBL1 LAD1 LBX2 LCE1A LCE1E LCE1F LCE2C LCE2D LCOR LEKR1 LGALS16 LHB LHFPL2 LIAT1 LIF LIG4 LILRA2 LILRA6 LILRB1 LILRB3 LILRB5 LIME1 LIMS3 LINGO4 LINS1 LIPT1 LKAAEAR1 LOC102724197 LPA LPAR4 LPAR5 LPAR6 LRAT LRATD1 LRATD2 LRCOL1 LRFN1 LRFN3 LRRC10 LRRC10B LRRC18 LRRC25 LRRC30 LRRC37A LRRC37A2 LRRC37A3 LRRC37B LRRC4 LRRC4B LRRC53 LRRC55 LRRC63 LRRC70 LRRC8B LRRC8D LRRC9 LRRN1 LRRN2 LRRN4CL LRRTM2 LRRTM3 LRRTM4 LRTM3 LTB4R2 LY6E LY6G6D LY75 LYPD8 MAB21L2 MAF MAFA MAFB MAGEA11 MAGEA12 MAGEA3 MAGEA4 MAGEA6 MAGEA8 MAGEA9 MAGEB10 MAGEB2 MAGEB3 MAGEB4 MAGEB6B MAGEC1 MAGEE1 MAGEH1 MAGEL2 MAGIX MALRD1 MAP10 MAP1A MAP1LC3B2 MAP3K15 MAP3K19 MAP3K7CL MARCKS MARS2 MARVELD1 MBD3L2 MBD3L3 MBLAC1 MC3R MCIDAS MCM9 MCRIP1 MED19 MED26 MEF2B MEI4 MEIKIN MEIOSIN MEPCE MEPE MEX3D MFHAS1 MFSD6L MGAM MGAT2 MGAT4C MGAT4D MIA2 MIEF2 MILR1 MISFA MMP23B MMRN1 MN1 MNX1 MOBP MOSMO MRGPRX3 MS4A18 MS4A4E MSANTD4 MSRB1 MT1A MT1E MT1G MT1H MT1HL1 MT2A MTFP1 MTLN MTNAP1 MUC12 MUC17 MUC20 MUC21 MUC3A MUC4 MUC5AC MUCL3 MYCL MYCN MYL10 MYO15B MYORG MYRFL NACAD NANOG NANOGNB NANOS1 NAP1L5 NAT1 NBDY NBPF1 NBPF10 NBPF11 NBPF12 NBPF14 NBPF15 NBPF19 NBPF26 NBPF8 NBPF9 NCBP2L NCOR2 NCR1 NCR3LG1 NDUFA11 NEURL3 NEUROD2 NEUROG2 NEXMIF NFIL3 NHLH1 NHSL1 NKG7 NKRF NKX2-3 NKX2-5 NKX2-6 NKX6-3 NLRP6 NME9 NMNAT3 NOBOX NOMO2 NPAP1 NPIPA1 NPIPA2 NPIPA5 NPIPA7 NPIPA8 NPIPB11 NPIPB15 NPIPB3 NPIPB4 NPIPB5 NPIPB6 NPIPB7 NPIPB9 NPM1 NPY2R NPY5R NRBP2 NRIP1 NRROS NRXN3 NT5C1B NTF3 NTF4 NTN3 NUDT18 NUP62 NUTM2A NUTM2B NUTM2D NUTM2F NUTM2G NWD1 NXPH2 NXPH3 NYX OGFOD2 OR10A2 OR10A4 OR10A5 OR10A7 OR10D3 OR10G4 OR10H1 OR10H3 OR10J5 OR10P1 OR10Q1 OR10S1 OR10W1 OR11A1 OR11H6 OR13C2 OR13C8 OR14A16 OR1D2 OR1E1 OR1E2 OR1J4 OR1L1 OR1L3 OR1L4 OR2A1 OR2A12 OR2A25 OR2A42 OR2A5 OR2A7 OR2AJ1 OR2AP1 OR2F2 OR2G6 OR2J2 OR2K2 OR2L13 OR2L3 OR2L5 OR2L8 OR2M2 OR2T2 OR2T34 OR2T4 OR2T8 OR2V1 OR2W3 OR2Y1 OR4A16 OR4A47 OR4A5 OR4C11 OR4C15 OR4C5 OR4F17 OR4F21 OR4F6 OR4K1 OR4K13 OR4Q3 OR51B2 OR51B4 OR51B5 OR51B6 OR51D1 OR51E1 OR51F1 OR51I1 OR51I2 OR51M1 OR52A1 OR52B2 OR52D1 OR52K1 OR52M1 OR56A4 OR5A1 OR5AC2 OR5AP2 OR5AS1 OR5D14 OR5D18 OR5H1 OR5H14 OR5H15 OR5H6 OR5L1 OR5P2 OR5T3 OR5W2 OR6A2 OR6B1 OR6B2 OR6C2 OR6C4 OR6C65 OR6C75 OR6C76 OR6F1 OR6J1 OR6M1 OR6N1 OR7A10 OR7A17 OR7A5 OR7C1 OR7D2 OR7D4 OR7E24 OR8B12 OR8B2 OR8B8 OR8D2 OR8G1 OR8H2 OR8J3 OR8U1 OR8U3 OR9A2 OR9K2 OTOGL OTUD1 OVOL3 OXCT2 OXGR1 OXSM P2RY11 P2RY12 P2RY6 PABIR1 PABPC1L2A PABPC1L2B PABPC4L PABPC5 PALM2AKAP2 PAQR6 PAQR7 PCARE PCDH20 PCDH7 PCDHA1 PCDHA10 PCDHA11 PCDHA12 PCDHA13 PCDHA2 PCDHA3 PCDHA4 PCDHA5 PCDHA6 PCDHA7 PCDHA8 PCDHA9 PCDHAC1 PCDHAC2 PCDHB10 PCDHB11 PCDHB12 PCDHB13 PCDHB14 PCDHB15 PCDHB16 PCDHB2 PCDHB3 PCDHB4 PCDHB5 PCDHB6 PCDHB7 PCDHB8 PCDHB9 PCDHGA1 PCDHGA10 PCDHGA11 PCDHGA12 PCDHGA2 PCDHGA3 PCDHGA5 PCDHGA6 PCDHGA8 PCDHGB3 PCDHGB4 PCDHGC3 PCDHGC4 PCED1B PDE12 PDHA2 PDLIM2 PDP2 PDZD9 PDZRN4 PECAM1 PEDS1 PEDS1-UBE2V1 PEG10 PERM1 PET100 PET117 PEX11A PEX2 PGAM1 PGAM4 PGK2 PGP PHF23 PHLDA3 PHOSPHO2 PIERCE2 PIEZO1 PIEZO2 PIGC PIGM PIGW PIGZ PILRB PINLYP PINX1 PKD1 PLA2G10 PLAAT1 PLAG1 PLAGL1 PLEKHF2 PLEKHG7 PLK5 PLPP6 PNMA2 PNPLA8 POC1B-GALNT4 POLR1G POLR2J3 POM121L2 POTEB2 POTEB3 POTEC POTED POTEE POTEF POTEG POTEH POTEI POTEM POU3F1 POU3F2 POU3F3 POU4F2 POU5F1B PP2D1 PPDPF PPIA PPIAL4A PPIAL4C PPIAL4D PPIAL4G PPM1N PPP1R15A PPP1R26 PPP1R37 PPP1R3A PPP1R3E PPP1R3F PPP3R2 PPP4R2 PRAC2 PRAG1 PRAM1 PRAMEF1 PRAMEF10 PRAMEF11 PRAMEF12 PRAMEF14 PRAMEF15 PRAMEF17 PRAMEF18 PRAMEF2 PRAMEF25 PRAMEF4 PRAMEF5 PRAMEF6 PRAP1 PRB1 PRB2 PRB3 PRB4 PRDM2 PRH1 PRICKLE4 PRIM2 PRKCE PRLHR PRMT2IP PRMT6 PROB1 PRPS1L1 PRR15L PRR16 PRR21 PRR22 PRR23A PRR29 PRR30 PRR36 PRRT3 PSAPL1 PSG1 PSG11 PSG2 PSG3 PSG4 PSG5 PSG6 PSG7 PSG8 PSG9 PSMC1 PSME1 PTCHD1 PTCHD3 PTF1A PURA PURB PUS3 PVRIG PWWP2A PWWP2B PXT1 PYCR2 PYGO1 R3HCC1 RAB40A RAB42 RAB44 RAB6C RAB9A RAD51AP2 RAG1 RANBP2 RANBP6 RAPGEFL1 RASD1 RASSF8 RBM12 RBM12B RBM15B RBMXL1 RBMY1A1 RBMY1E RBMY1F RBP3 RBPJ REPIN1 REST RFPL4AL1 RFX7 RGPD1 RGPD2 RGPD3 RGPD4 RGPD6 RGPD8 RHOH RHOXF2 RIMBP3 RIMBP3B RIOX1 RIPK3 RLIM RMI2 RNASE1 RNASE4 RNASE7 RNASE9 RNASEH2A RNF113B RNF187 RNF208 RNF213 RNF217 RNF224 RNF6 RNPC3 RP1L1 RPA4 RPL10 RPL10A RPL12 RPL13A RPL15 RPL17 RPL17-C18orf32 RPL18A RPL21 RPL22 RPL23A RPL26 RPL29 RPL32 RPL34 RPL36A RPL36A-HNRNPH2 RPL39 RPL39L RPL41 RPL5 RPL6 RPL7 RPL7A RPL7L1 RPL9 RPS10 RPS10-NUDT3 RPS15A RPS18 RPS2 RPS20 RPS24 RPS26 RPS27 RPS27A RPS28 RPS3A RPS4X RPS6KL1 RPS7 RPSA RPTN RSKR RTL10 RTN2 RTN4RL1 RTP4 RUFY4 RUMY2 RXFP4 RYBP S1PR4 SACK1H SACS SALL3 SAMD9L SAP25 SCAND3 SCG2 SCO2 SCP2D1 SDHAF1 SDHAF2 SDHD SEC22B SEPTIN4 SET SETMAR SGO2 SH2B2 SHB SHISA7 SHISAL2B SHLD3 SIAH1 SIGLEC11 SIGLEC14 SIGLEC15 SIRPB1 SIRPG SIX1 SIX3 SIX5 SIX6 SKIDA1 SKOR1 SKOR2 SLC10A5 SLC15A5 SLC22A31 SLC25A26 SLC25A35 SLC25A48 SLC25A51 SLC26A1 SLC26A2 SLC35A2 SLC35A4 SLC35G2 SLC52A1 SLC5A3 SLC9B1 SLFN13 SLITRK1 SLITRK2 SLITRK3 SMG1 SMIM10L1 SMIM10L2A SMIM10L2B SMIM17 SMIM22 SMIM26 SMIM3 SMKR1 SMLR1 SNRNP35 SNRPG SOCS4 SOCS5 SOCS6 SOD3 SOWAHC SOX1 SOX11 SOX12 SOX17 SOX21 SOX4 SP9 SPACA4 SPANXB1 SPANXC SPANXD SPATA12 SPATA24 SPATA25 SPATA2L SPATA31A1 SPATA31A3 SPATA31A5 SPATA31A6 SPATA31A7 SPATA31D1 SPATA31E1 SPATA31F1 SPATA31G1 SPATA31H1 SPDYE1 SPDYE2 SPDYE3 SPDYE5 SPDYE6 SPEM2 SPESP1 SPIN3 SPRR1A SPRR2A SPRR2B SPRR2D SPRR2E SPRR2F SPRY1 SREK1IP1 SRGAP2B SRGAP2C SRRM5 SRSF8 SSTR2 SSTR3 SSTR5 SSX1 SSX2 SSX3 SSX4 SSX4B SSX5 ST13 STARD9 STAU2 STK35 STMND1 STON1 STON1-GTF2A1L SUMO2 SUOX SVOP SYNC SYNPO SYNPO2L SZT2 TAAR8 TAP2 TAS2R1 TAS2R31 TAS2R39 TAS2R7 TAS2R8 TBC1D10A TBC1D30 TBC1D3B TBC1D3F TBC1D3H TBC1D3I TBC1D3K TBC1D3L TCEAL4 TCEAL6 TCEAL7 TCEAL9 TCEANC TCF19 TCHH TCIM TDRD12 TDRD15 TDRD6 TENT4A TENT4B TERF1 TEX22 TEX44 TEX46 TFDP3 TGIF2LX THAP12 THBD THNSL1 TICAM2 TIGD1 TIGD4 TIGD5 TIGD7 TIMM23B TKTL2 TLCD2 TLCD5 TLNRD1 TLR1 TLR10 TLR2 TLR6 TLR8 TLR9 TMED7 TMED7-TICAM2 TMEM114 TMEM119 TMEM121B TMEM132C TMEM158 TMEM168 TMEM174 TMEM177 TMEM178B TMEM179 TMEM185B TMEM191B TMEM200A TMEM200B TMEM200C TMEM212 TMEM216 TMEM221 TMEM229A TMEM232 TMEM235 TMEM239 TMEM250 TMEM35A TMEM81 TMPPE TNFRSF6B TNFSF13 TNFSF9 TNNC2 TNP2 TOPORS TOR1AIP1 TOR1AIP2 TOR4A TP53AIP1 TP53TG3D TPD52 TPD52L3 TPRN TPRX1 TRABD2B TRANK1 TRAPPC2B TRAPPC5 TREX1 TRIL TRIM13 TRIM16 TRIM32 TRIM39-RPP21 TRIM43 TRIM48 TRIM49 TRIM49B TRIM49C TRIM49D1 TRIM49D2 TRIM51 TRIM56 TRIM6 TRIM61 TRIM64 TRIM64C TRIQK TRMT44 TSHZ1 TSHZ2 TSPY1 TSPY10 TSPY2 TSPY3 TSPY8 TSPYL1 TSPYL5 TSPYL6 TSSK1B TSSK6 TTC6 TUBA1A TUBA1B TUBA1C TUBA4B TUBB2A TUBB2B TUBB3 TUBB4B TUBB8 TWF2 TWIST2 TXNRD3 TYW2 UBB UBC UBE2NL UBL4A UBQLN2 UBQLN3 UBQLNL UBTFL1 UBXN10 UGT1A1 UGT1A10 UGT1A3 UGT1A4 UGT1A5 UGT1A6 UGT1A7 UGT1A8 UGT1A9 UGT2B10 UGT2B11 UGT2B28 UGT2B7 UNCX UNKL UQCRHL URGCP-MRPS24 USP17L15 USP17L18 USP17L2 USP17L7 USP26 USP29 USP51 UTP14C UTP3 UTS2R VAMP2 VASN VCPIP1 VCX VCX2 VCX3A VCX3B VGF VN1R1 VPREB1 VTN VWA1 WASHC1 WBP1 WDCP WDR26 WDR6 WDR97 XIRP1 XKR5 XKR7 YJEFN3 YTHDF1 YWHAZ YY2 ZBED11 ZBED2 ZBED6 ZBED8 ZBTB1 ZBTB14 ZBTB18 ZBTB21 ZBTB33 ZBTB34 ZBTB38 ZBTB39 ZBTB4 ZBTB42 ZBTB43 ZBTB47 ZBTB7C ZBTB8B ZBTB9 ZC3H10 ZCCHC12 ZDBF2 ZDHHC11B ZFHX2 ZFHX3 ZFP1 ZFP14 ZFP2 ZFP36 ZFP36L1 ZFP36L2 ZFP42 ZFP62 ZG16 ZHX1 ZHX1-C8orf76 ZHX2 ZIC5 ZKSCAN1 ZKSCAN5 ZNF100 ZNF101 ZNF107 ZNF117 ZNF121 ZNF135 ZNF136 ZNF14 ZNF141 ZNF155 ZNF16 ZNF17 ZNF175 ZNF184 ZNF195 ZNF208 ZNF211 ZNF219 ZNF22 ZNF221 ZNF222 ZNF223 ZNF227 ZNF235 ZNF251 ZNF253 ZNF254 ZNF256 ZNF257 ZNF266 ZNF267 ZNF268 ZNF273 ZNF28 ZNF280A ZNF280B ZNF281 ZNF283 ZNF296 ZNF30 ZNF300 ZNF319 ZNF320 ZNF324B ZNF33A ZNF33B ZNF345 ZNF347 ZNF354A ZNF354C ZNF358 ZNF37A ZNF391 ZNF416 ZNF425 ZNF426 ZNF429 ZNF43 ZNF430 ZNF431 ZNF432 ZNF439 ZNF441 ZNF443 ZNF468 ZNF469 ZNF470 ZNF474 ZNF479 ZNF48 ZNF486 ZNF491 ZNF492 ZNF493 ZNF497 ZNF501 ZNF503 ZNF506 ZNF507 ZNF518A ZNF525 ZNF527 ZNF528 ZNF530 ZNF532 ZNF540 ZNF546 ZNF547 ZNF548 ZNF549 ZNF550 ZNF561 ZNF563 ZNF564 ZNF565 ZNF569 ZNF572 ZNF573 ZNF578 ZNF581 ZNF585A ZNF587 ZNF587B ZNF594 ZNF595 ZNF597 ZNF600 ZNF605 ZNF611 ZNF616 ZNF621 ZNF624 ZNF625 ZNF626 ZNF627 ZNF630 ZNF644 ZNF655 ZNF658 ZNF66 ZNF664 ZNF665 ZNF669 ZNF670 ZNF672 ZNF675 ZNF676 ZNF677 ZNF678 ZNF679 ZNF680 ZNF681 ZNF682 ZNF69 ZNF695 ZNF7 ZNF700 ZNF701 ZNF703 ZNF705A ZNF705B ZNF705D ZNF708 ZNF714 ZNF716 ZNF717 ZNF718 ZNF721 ZNF724 ZNF726 ZNF727 ZNF728 ZNF729 ZNF730 ZNF732 ZNF735 ZNF736 ZNF737 ZNF738 ZNF746 ZNF747 ZNF750 ZNF761 ZNF763 ZNF765 ZNF770 ZNF771 ZNF774 ZNF776 ZNF778 ZNF780B ZNF783 ZNF784 ZNF789 ZNF790 ZNF791 ZNF793 ZNF804B ZNF805 ZNF808 ZNF813 ZNF814 ZNF816 ZNF823 ZNF839 ZNF841 ZNF844 ZNF845 ZNF85 ZNF850 ZNF852 ZNF860 ZNF865 ZNF875 ZNF878 ZNF879 ZNF891 ZNF90 ZNF91 ZNF92 ZNF93 ZNF98 ZNF99 ZNG1A ZNG1B ZNG1E ZNG1F ZNHIT2 ZNRF3 ZSCAN10 ZSCAN5A ZSCAN5B ZSCAN5C ZSWIM3 ZSWIM9 ZXDA ZXDB
Column: pone.0204912.s006.xlsx-Table_E_VCRome_Undercovered-Gene_Name

Genes (72): ADNP AJUBA AMER1 APC ARID1B CCDC120 CD58 CD79A CDC27 CEBPA CHD8 CNBD1 CRLF2 EEF1A1 EIF2S2 ETNK1 FGFR3 FLG FOXA1 FOXA2 FOXL2 FOXQ1 GAGE12J GTF2I H2BC5 H3-3A HLA-A IKZF1 JAK3 KLF4 KMT2B LZTR1 MAP2K2 MAP2K7 MUC17 MUC6 MYOD1 NBPF1 NOTCH1 NPM1 OR4A16 OTUD7A PAX5 PSG4 RPL10 RPL22 RPL5 RPS15 RPS2 RUNX1 SH2B3 SMO SOCS1 SOX17 STK11 TBC1D12 TBL1XR1 TBX3 TENT4B TERT TNFRSF14 TOP2A U2AF1 UPF3A VCF1 VHL WT1 ZFHX3 ZFP36L1 ZFP36L2 ZNF750 ZNRF3
Column: pone.0204912.s006.xlsx-Table_H_Undercovered_Cancer_Ge-Undercovered_Cancer_Genes

Genes (7): ACVR2A ASTE1 SLC22A9 SMAP1 SPINK5 TGFBR2 USF3
Column: pone.0204912.s006.xlsx-Table_I_STAD_MSI_Loci-Gene

Paper: PMC6169918
